Paper: PMC7533327
Gene lists read by software from the paper's tables and supplementary files (Rummagene). Names were converted to human gene symbols, whatever the organism studied; row order is not kept.

Column: MBT2-13-1780.nxml--Unnamed_3
Caption: After single and serial tail vein injection of either saline or 2.5 × **1**  Clinical assessment findings. Clinical assessment results for each rat in the three treatment groups, showing severe signs of distress in rats that received LPS and mild signs for those injected with saline or S. elongatus. Assessment occurred immediately before each blood draw and was blinded between saline and S. elongatus ratsIDC1C2C3Left eye proptosisC4C5C6C7C8C9C10C11C12
Genes (9): C4A, C5, C2, C12orf57, C9, C6, ID1, C7, C3
